Source: Rummagene, which extracts columns of genes from supplementary tables. Genes are given as human symbols even where the study used another organism, and not in the table's order.

Genes (26): ADH5 AKNA APTX CCDC40 CCR4 COG6 CYB5A DOT1L ELANE EYS GOLGB1 GOLIM4 GPD2 MAP3K9 MDN1 NEU1 PELO PKD1L2 RAB3GAP1 SCN10A SKIC3 SPAG1 TBC1D16 TBCD TMPRSS15 YLPM1
Column: 41398_2022_Article_2163.nxml--Potential_casual_genes
Caption: WGS for three affected and three unaffected members in a Chinese BD family (Fig. **1**)  Potential gene variations associated with bipolar disorder identified by WGSRAB3GAP1GPD2CCR4SCN10AGOLIM4ADH5PELOTTC37NEU1MDN1SPAG1APTXAKNACOG6MAP3K9YLPM1PKD1L2*CCDC40TBCDCYB5AELANEDOT1LTMPRSS15GOLGB1EYSTBC1D16

Paper: PMC9482626
